Paper: PMC10557904
Source: Rummagene, which extracts columns of genes from supplementary tables. Genes are given as human symbols even where the study used another organism, and not in the table's order.

Column: CAM4-12-18666-s003.docx-0-List_of_molecular_markers
Caption: > = 0.3. 35 The complete list of molecular markers is shown in Table **S1**  Table S1  Click here for additional data file
Genes (5): ACVR1 FGFR2 KMT5B NRAS PTPN11

Column: CAM4-12-18666-s003.docx-0-List_of_molecular_markers_1
Caption: > = 0.3. 35 The complete list of molecular markers is shown in Table **S1**  Table S1  Click here for additional data file
Genes (5): ATRX FGFR3 KRAS NTRK2 RB1

Column: CAM4-12-18666-s003.docx-0-List_of_molecular_markers_2
Caption: > = 0.3. 35 The complete list of molecular markers is shown in Table **S1**  Table S1  Click here for additional data file
Genes (5): BCOR FGFR4 MAP2K1 NTRK3 SMARCA4

Column: CAM4-12-18666-s003.docx-0-List_of_molecular_markers_3
Caption: > = 0.3. 35 The complete list of molecular markers is shown in Table **S1**  Table S1  Click here for additional data file
Genes (5): BRAF FUBP1 MET PDGFRA SMARCB1

Column: CAM4-12-18666-s003.docx-0-List_of_molecular_markers_4
Caption: > = 0.3. 35 The complete list of molecular markers is shown in Table **S1**  Table S1  Click here for additional data file
Genes (5): CDK4 H3-3A MYB PEG3 TERT

Column: CAM4-12-18666-s003.docx-0-List_of_molecular_markers_5
Caption: > = 0.3. 35 The complete list of molecular markers is shown in Table **S1**  Table S1  Click here for additional data file
Genes (5): CDK6 H3C2 MYBL1 PIK3CA TOP3A

Column: CAM4-12-18666-s003.docx-0-List_of_molecular_markers_6
Caption: > = 0.3. 35 The complete list of molecular markers is shown in Table **S1**  Table S1  Click here for additional data file
Genes (6): CDKN2A CIC H3C3 MYC PIK3CB TP53

Column: CAM4-12-18666-s003.docx-0-List_of_molecular_markers_7
Caption: > = 0.3. 35 The complete list of molecular markers is shown in Table **S1**  Table S1  Click here for additional data file
Genes (6): CDKN2B EGFR IDH1 MYCN PIK3R1 TSC1

Column: CAM4-12-18666-s003.docx-0-List_of_molecular_markers_8
Caption: > = 0.3. 35 The complete list of molecular markers is shown in Table **S1**  Table S1  Click here for additional data file
Genes (5): FBXW7 IDH2 NF1 PPM1D TSC2

Column: CAM4-12-18666-s003.docx-0-List_of_molecular_markers_9
Caption: > = 0.3. 35 The complete list of molecular markers is shown in Table **S1**  Table S1  Click here for additional data file
Genes (5): FGFR1 KIT NOTCH1 PTEN YAP1
